Source: Rummagene, which extracts columns of genes from supplementary tables. Genes are given as human symbols even where the study used another organism, and not in the table's order.

Genes (7): ERCC1, ERCC2, ERCC3, ERCC4, ERCC5, XPA, XPC
Column: ijms-21-09248.nxml--Name
Caption: both predictive biomarkers and potential therapeutic targets to reverse drug resistance. As shown in **Table 1**  NER factors with known functions in cisplatin resistanceXPCUV-DDBXPBXPDXPAERCC1XPFXPGCSBCSA

Paper: PMC7730652
